Paper: PMC10243183
Gene lists read by software from the paper's tables and supplementary files (Rummagene). Names were converted to human gene symbols, whatever the organism studied; row order is not kept.

Column: NIHMS1900495-supplement-S1.xlsx-Basal-gene
Caption: were excluded from scoring. For full lists of genes included in each score, see **Table E1**
Genes (50): LOXL4 ZFP36L2 TPRG1 TP63 GLUL PDPN IFITM3 NFIB S100A2 ADIRF TNS4 JAG2 IGFBP7 ALDH3A2 COL7A1 KRT17 KRT15 KRT5 GPR155 SERPINE2 PRNP ELN AQP3 MARVELD1 KHDRBS2 EPB41L2 POSTN CH25H FLRT3 NTF4 PTPRZ1 TNC DLK2 BCAM DST SERPINF1 TXNIP ANOS1 PIK3R1 SLC6A6 AJUBA RASSF6 FLNA DKK3 APP ALDH3A1 WNT4 SNAI2 TSLP C1R

Column: NIHMS1900495-supplement-S1.xlsx-Secretory-gene
Caption: were excluded from scoring. For full lists of genes included in each score, see **Table E1**
Genes (50): MGST1 S100A6 ADH1C AKR1C1 EPAS1 CYP2B6 SLC5A8 RDH10 HEY1 CXCL17 ADAM28 VMO1 SLC6A14 KRT8 HS3ST1 AKR1C3 ANXA2 NIBAN1 GABRP XBP1 ELF5 KRT19 KRT18 NOS2 CYP2A13 CSTB UGT2A1 SLPI A4GALT SLC31A1 FAM3D HSPB1 WFDC2 SULT2B1 CLDN7 TMEM213 SLC16A9 TMSB10 RHOV SERPINB3 CREB3L1 S100A4 FAM107A ASS1 ERN2 TMSB4X KRT7 SERPINB4 RIMS1 CDC42EP5

Column: NIHMS1900495-supplement-S1.xlsx-Ciliated-gene
Caption: were excluded from scoring. For full lists of genes included in each score, see **Table E1**
Genes (50): MORN5 DNAH12 CFAP221 EFCAB10 RSPH9 MAP3K19 UBXN10 DAW1 FAM81B TUBA4B CLXN ZMYND10 WDR38 DTHD1 SPMIP6 STMND1 HOATZ ANKRD66 CIMAP3 AKAP14 ANKUB1 RSPH4A C6orf118 NEK10 PIH1D2 DNAAF6 SPAG17 CFAP45 CFAP90 ZBBX PPP1R42 CFAP126 LDLRAD1 SPATA17 ERICH3 SNTN CFAP276 DYNLT4 LRRC10B C7orf57 DNAH6 ROPN1L TTC29 CFAP210 PPIL6 CFAP144 DRC1 DNAI3 IQUB CAPSL

Column: NIHMS1900495-supplement-S1.xlsx-Goblet_Secretory-gene
Caption: were excluded from scoring. For full lists of genes included in each score, see **Table E1**
Genes (50): SERPINA1 PIGR KDELR3 BPIFB1 GSN CEACAM5 FBP1 GALE CAPN8 VSIG2 LYZ WFDC2 ANG AGR2 NPDC1 MUC5AC CXCL17 LCN2 MLPH FAM177B TSPAN1 PI3 TFF1 CREB3L4 TCEA3 TSPAN8 TFF3 CYP2F1 CREB3L1 CST3 ALPL TGM2 RDH10 SLC31A1 S100P CRYM GALNT7 FAM3D ADRA2A VMO1 SLPI SACK1D AZGP1 SERPINB11 CDC42EP5 FER1L6 FOXA3 ERN2 CRACR2A SPDEF

Column: NIHMS1900495-supplement-S1.xlsx-Ionocyte-gene
Caption: were excluded from scoring. For full lists of genes included in each score, see **Table E1**
Genes (49): STAP1 RARRES2 SLC14A1 PARVB CDA FOXI1 SMIM24 PROX1 FAM13C ATP6V1B1 NRIP3 GABRB2 MAB21L3 CEL ADGRF5 ITIH5 STAC2 SPOCK1 ASCL3 SCUBE2 FAM131C CLNK CSPG5 RCAN2 ITPR2 ATP6V0D2 KIT NCALD DDX4 PDE1C TMPRSS11E FOXI2 MFSD6L NEURL1 DGKI HEPACAM2 KCNMA1 CLCNKB MAL ANK2 TMEM61 SLC35F3 CLCNKA BSND PTGER3 IGF1 SFTPB THEMIS2 CFTR

Column: NIHMS1900495-supplement-S1.xlsx-Tuft-gene
Caption: were excluded from scoring. For full lists of genes included in each score, see **Table E1**
Genes (11): NMU NREP DAB1 AZGP1 POU2F3 MARCKSL1 GJC3 KIT FOXI1 IRAG2 RASSF6

Column: NIHMS1900495-supplement-S1.xlsx-Neutrophil-gene
Caption: were excluded from scoring. For full lists of genes included in each score, see **Table E1**
Genes (328): SLC6A6 ZNF518A DHX34 PSMA6 FAM89B CNPPD1 MAP1LC3B2 ARHGDIB NFE2 ATP6V1F RPS19BP1 TWF2 S100A8 HCLS1 DNAH17 DDX17 RXRA FTH1 XPO6 LRRK2 EMB COX5B ARHGAP9 KLF2 UBALD2 NPIPB12 MAPKAPK2 KCNJ15 RGS18 MX2 IFITM2 SOD2 ARRB2 PDAP1 TMEM154 TMA7 LRP10 VASP ARLN APOBEC3A SLC2A3 TLR2 JUND ALOX5AP S100A6 YPEL3 KY SUPT16H TYROBP LAMTOR2 RHOG SRGN GNB2 H3-3A CMTM2 TSTD1 P2RY13 SOCS1 SCAF11 NABP1 STX3 BTG2 ORAI2 ARG1 S100A11 ZDHHC18 SAT1 PDLIM7 LIMK2 BEST1 PER1 TKT MSL1 PTAFR ALPL TREM1 R3HDM4 ANKRD22 G0S2 CHD2 IL18RAP MCL1 RAB5C MRTFA REPS2 ARHGEF40 PLIN5 PAN3 VAMP2 TP53INP2 MGRN1 ARHGAP1 ATG2A SEC14L1 CYP4F3 HNRNPUL1 ATG16L2 PPP1R35 NHERF1 ULK1 CXCL8 BCL2A1 TRIB1 CIRBP CA4 RALB LCP2 SMCHD1 PHOSPHO1 EIF4EBP2 ATP2B4 RNF149 PRR13 PFKFB2 MARCKS ARPC4 STEAP4 IL1R2 B4GALT5 FCGR3B ITGAX S100P GLT1D1 HAL MNDA ELAPOR1 PRELID1 IRAK3 RTN3 RTF1 MMP9 CEBPD NTNG2 ACTN1 MZT2B IGF1R GAK SIRPB1 NCF2 TSPYL2 ACSL1 SLA S100A12 IRS2 HLX PYGL CR1 CCNI TMUB1 RPN1 PLCB2 LAMTOR4 CEBPB PHC2 FTL MARCHF6 CREB5 ATP5F1E CYTH1 FGD4 ASPH TXNL4A SELL CTSS IGF2R C16orf54 GLUL SLC16A3 CEACAM3 TLR4 CSNK1D IREB2 ZFP36 IQSEC1 CLEC4E ANPEP SPI1 RNF24 ABHD5 LPAR2 COX8A KDM6B PLPPR2 CSF3R SOCS3 BCL6 POM121 CRISPLD2 PLAUR HCK IL17RA AMPD2 JUNB TRIR FOS PGD CXCR1 CXCR2 NAP1L4 SMG1 CHI3L1 HSPA6 R3HDM2 SLC25A37 EPC1 RNF145 WASHC1 GCA CLEC4D TNFRSF1A GNAS CAPZA1 CTSD LRG1 WAS ABTB1 PREX1 NPIPB13 JAML PLK3 IL1RAP PROK2 DYSF MMP25 PLXNC1 FKBP5 CALM3 RGS2 ADGRG3 IFRD1 FKBP8 ZBTB7A PTGS2 ADAM8 S100A9 CASP2 VNN2 VSIR DOK3 ENTPD1 BASP1 TMEM91 PGLYRP1 SORL1 DGAT2 RBM47 NIBAN1 SMAP2 PGGHG SDCBP IL1RN IL2RG MEGF9 TMEM259 BRD4 MEFV TNFRSF10C FAM107B C5AR1 ZNF638 DENND3 GIGYF1 RASGRP4 RAD21 HLA-B PGCKA1 CCDC88B NCF1 TAPBP BCL3 NDUFS6 AQP9 TMCC3 ADM SF3A1 F8A1 CLEC7A BRI3 BTG1 TYMP FCGR2A KIAA0513 ALDH16A1 MSRB1 FFAR2 MME SLC11A1 CDA SPTAN1 RASSF3 CWC15 TLE3 DAPK2 SLC45A4 LHPP STK38 MXD1 NBEAL2 SLC35E2B NAMPT CPD CATIP BBLN FPR2 B4GALT1 NFAM1 PFKFB3 NCF4 DOCK5 C5AR2 DUSP1 MKNK2 CDK2AP2 MYO1F CKAP4 EMP3 PADI2 FPR1 SCAMP2 JTB FGD3 CCNJL PELI1 SAMSN1 MIB2 SIPA1L2 MIDN IFITM3

Column: NIHMS1900495-supplement-S1.xlsx-PNEC-gene
Caption: were excluded from scoring. For full lists of genes included in each score, see **Table E1**
Genes (226): NUP210 PEG10 CKB CELF4 NPDC1 BEX3 SEC11C PNMA1 CHGA HOXB6 IZUMO4 HLA-C RAB3B SMCO4 GDAP1 TMEM255B CDKN2C MGAT4C STARD10 NAAA HOXB2 UCHL1 FXYD6 ARFGEF3 CADM2 APLP1 SCGN SPINT2 SCG5 CPE SMOC2 FAIM2 TCEAL3 MBOAT2 ICA1 ELAVL4 CRMP1 RIMBP2 TMEM178B CD164 TFF3 RHOBTB3 SNAP25 MAOB DPP10 LY6H DNAJC12 SCGB2A1 SGSM1 CA8 ECM1 CERK TM7SF3 RGS4 UCP2 TMEM176B FZD9 SGCE CFAP65 PLEKHB1 BEX1 ASCL1 KIF1A RUNX1T1 SCG3 STMN3 NUCB2 GNG4 KIF5C DUSP26 PLS1 SLC35D3 PKIB SYP PAK3 CST3 NAXE RBFOX1 NRXN1 TPH1 EVA1A FGFR1 DTNA FKBP2 PCSK5 KCNH6 SV2B KLC1 BAALC SPP1 DNER LAT2 QPCT TMED10 SYT1 B2M ID2 SMPD3 ILDR1 PEX5L SUSD6 SYN2 NENF SCG2 KCND3 MAPK8IP2 HLA-B CNKSR3 KCNH2 ADAM28 ABCA5 RAB30 OR51E1 TMEM59 SLC36A4 SERGEF CADPS PAM VGF SEC62 CACNA1A USH1C APP ZACN CMYA5 CACNA1H MAP1B CYB5R1 SST ENPP4 IFI6 SEZ6L2 CHGB MGLL AKR7A3 CAMK1D GGT7 SVIP PRUNE2 FGF14 DAPL1 BAIAP3 PCSK1 NEB CACNA2D1 TIMP1 NICOL1 SPOCK1 TMEM205 MYEF2 RIMKLA TRMT9B BEX2 PCSK1N NOL4 NARS2 MYH7B INSM1 ELAPOR1 SLC26A9 MB DDC KDM1B TTLL7 TCERG1L DPYSL3 CADM1 SUCNR1 CALCA SMS BEX4 SSR4 CEP15 PTGFR GSTT2B MIF LGALS3BP NR2F1 CCDC88A ST18 BTG1 CAMK2N1 ESPN TAGLN3 ADCY1 ESPL1 SELENOW MAP2 GRP CALY MAP1A CPLX2 SARAF HLA-A ASAH1 RHBDL1 VAMP2 JAG2 KCNJ6 HOXB5 INA ANXA6 NPTN OTULINL MS4A8 IGSF8 CDK5R2 PPP1R1A CA6 SLC29A4 GP2 SYT7 CAVIN3 SRRM4 SCN3A PTPRN2 CALD1 PHGR1 SYT13 IGFBP5 FOXA2 NR0B2 SLITRK6 TMEM176A ENTPD8 AGT

Column: NIHMS1900495-supplement-S1.xlsx-Polyp_Tuft-gene
Caption: were excluded from scoring. For full lists of genes included in each score, see **Table E1**
Genes (114): INPP5D HOXB6 HPGDS INPP5B ESPN SNX9 ADGRL3 SH2D7 HTR3C BLM CORO2B ATP2A3 COXFA4L3 FYB1 IL37 ENC1 LIPG CENPV GRK5 SPTSSB NCMAP BIK RNF24 GFI1B TRPM5 UNC13D PTPRJ SKAP2 SUSD2 ALOX5AP PRB4 PFKP CLDN19 GADD45A OVOL3 DCLK2 CXXC5 B4GALNT4 CLGN ARHGEF38 ITPRID1 HCK PTPN18 CDH2 HTR3E SRCIN1 FGF2 BMX PIK3R5 PSTPIP2 RGS13 ANXA4 KRT2 FURIN ELOVL7 VAV1 TAMALIN ALKAL1 SH2D6 NRTN PIK3CG CHN2 ESPL1 IGSF21 RFLNA ALOX5 ZMIZ1 CCDC112 POU2AF2 PTGS1 PIP5K1B PRB2 L1TD1 SFRP1 MAP7 CAMP SMTN CHDH FXYD6 CD14 OGDHL ELOVL4 ST18 GNG13 CCSER1 PRB1 CYRIA SLCO4A1 PLCB2 KCNN3 SPRR2A RASD1 SLC25A13 CBFA2T3 COXFA4L2 SMAD9 PAQR4 SPIB PPP1R1B ARNT2 AK4 PBXIP1 KCNQ4 SLC29A1 KRT18 FAT3 SOX9 IL17RB NEURL1 NXPH4 PAK3 SUCNR1 TMEM158 HAP1

Column: NIHMS1900495-supplement-S1.xlsx-IL13-gene
Caption: were excluded from scoring. For full lists of genes included in each score, see **Table E1**
Genes (34): CCL26 DUOX1 PLS1 CST2 ITLN1 SERINC5 CDH26 CEACAM5 SEC14L1 CD274 KCNJ16 TFF3 SERPINB10 FETUB ST6GAL1 ELOVL5 CMIP ABHD2 NTRK2 SHISA8 HK2 ALOX15 DPP4 BDNF SLC6A14 GSN POSTN CST1 GALNT7 CMYA5 SLC26A4 TMEM200A FCGBP ADAM9

Column: NIHMS1900495-supplement-S1.xlsx-IL17-gene
Caption: were excluded from scoring. For full lists of genes included in each score, see **Table E1**
Genes (11): CSF3 CCL20 SAA1 CXCL5 CXCL3 MTNR1A TNIP3 CXCL6 SLC26A4 SAA2 VNN1

Column: NIHMS1900495-supplement-S1.xlsx-PGE2-gene
Caption: were excluded from scoring. For full lists of genes included in each score, see **Table E1**
Genes (7): NDRG1 HS3ST1 PTHLH SLC6A8 ERO1A IGFBP3 EGLN3
